Gene lists read by software from the paper's tables and supplementary files (Rummagene). Names were converted to human gene symbols, whatever the organism studied; row order is not kept.

Genes (1031): UBR7 RIMS4 GIGYF1 FBRSL1 TMEM33 EIF5 TWF1 SMG6 MIER3 ARIH1 SDE2 UNK FPR1 MARK4 RAP1B SBK1 SRSF1 ENG GATAD2B MAPRE1 AASS TMED7 B4GALNT1 CEP20 H6PD TAOK1 GFPT2 CBX6 TP53 ENOSF1 RHPN2 INA PPP1R16B OTUD5 PANK3 DLGAP3 CHD5 TAFA1 CYBRD1 DHX40 NSG1 TMEM109 MOSPD3 STK17A ECE1 INPPL1 HTRA1 MAPKAPK5 BRINP2 CREG2 RNF216 TMX4 RRM2 RAB11B MYADM PRRT1 RUFY2 SLC4A4 ZNF521 SSBP2 C2orf68 FADS1 IGFBP4 TMEM184B TACC2 DDA1 CDC73 THOC2 SLC25A1 CIC STAM EPS15L1 NAB1 COIL ATP2A2 ABCA5 ATP6V1A ATF7IP PPP3CA SRF RAB11FIP5 SH3PXD2B YAP1 IGSF3 PDE1A FAAH GSPT1 KEAP1 EIF4E3 OSBPL8 CDK16 DEK ZEB2 TMSB15A CDK6 PGAM1 QSER1 ARRDC1 PHB2 MOAP1 CORO2B SZRD1 MAP1B GOLM1 PRPF19 BPHL LHX6 CX3CR1 RAD21 LMO2 NRAS PLEC ILF3 GAB2 STAU2 TFCP2 KAT6A LYRM9 GTF3C4 CTTN PNO1 KCNA1 BBS1 LMAN1 GRINA HDAC7 NIPAL2 CBX7 SUGT1 SNTB1 GNA13 HIPK1 GDI1 SLC12A5 ERF USP9Y IPCEF1 ZNF12 DOCK9 ZNF704 MAP3K12 FGD1 SMARCA5 RGL1 MAPKAPK2 FKBP1B ZNF83 SYAP1 COX20 SMAD5 CBLN4 RAB8B CRACD TRIAP1 MAPRE3 KIAA0408 NFIC ARRDC3 TP53INP1 RBBP7 SLC6A1 CD93 SESN3 TIMELESS FAM177A1 TPM3 FMN2 SRPX2 NACC2 PPP1R37 COPS7B MFF ZNF362 TMED3 SUPT16H TRIM56 CRKL BSN DDX6 DNAJB2 CENPB TRIM22 P2RY13 MAPK8IP3 IFI44L CCSER2 GNG5 TRIM65 GOLGA7 NRIP1 GPR107 MPP1 HSD17B4 REXO1 BCHE UGP2 MADD NEUROD2 TM7SF3 INTS3 UNC5A HECTD1 PRRT2 GPM6A IBSP GLTP PEX19 IFITM10 RCC2 NEBL ATP6V1B2 ITPR1 CNOT6 LHFPL2 EIF2S2 SOX11 MED29 KCNC4 CAPN1 RBFOX2 TSLIG2 RAD23B FAM91A1 FKBP10 NOTCH2 GLT1D1 SERBP1 GLDC SPRING1 TXNDC12 MEX3A PLXDC2 EZH2 SEMA4A C19orf12 STX12 PPHLN1 CYFIP2 KCTD1 PCGF2 HOPX GNS HERC4 ATP2B4 PTPRM MRPS16 PSMB2 PDZD4 ARCN1 SYPL1 ZBTB5 DLG1 MGME1 TPPP NUAK1 SDC3 GET1 ST6GAL1 GNG12 APBA1 CACFD1 RPS28 PRKAR1B RNF38 CPSF7 HSPA13 ITM2C ZDHHC9 SORT1 ADARB1 ERP29 MGLL IPO5 C5orf24 SPTSSA MICAL2 ZHX1 NBL1 LIX1L ZDHHC2 GRIA2 RASGRF2 SCN8A SEMA6A CFL2 SH3GL1 CAMKV KPNA4 ACTG1 ARF1 ERAL1 EPHB1 EMX2 H1-0 NDRG4 PIK3R1 DSCAML1 PIP5K1C RAB11FIP4 VAV2 TACC1 RRN3 ANP32E PMEPA1 H3-3B NUDT16L1 SKI TOB2 HSPA5 CKAP4 HERC2 MYH10 FBP1 TXLNA SAMD14 RPL30 OSBP SOX2 FAM20C BMERB1 MATN2 AMOTL1 ALDH3A2 SPCS3 ABCB9 FAM156A LRRC7 AGAP6 KDM6B B4GALT1 FAM168A NFIX DPP10 BLTP2 HRAS PAFAH1B1 DENND4B S100B MECR ARL6IP1 ZFYVE21 MYD88 ZNF436 TOB1 ADCY1 APBB1 BLTP1 SUN1 FOS SMU1 RASL12 MCF2L2 VASH1 SYT12 TCEA1 TOLLIP IQSEC3 GALNT13 NOL12 PCGF3 ARNT2 KAT2B HNRNPA1 ATOX1 ACIN1 APOD CAMK2A PREPL ATP6AP1 PLEKHA5 RAP1GAP FSCN1 KIFC1 RGMA RNF180 RNF19B SRP72 UBE2J1 GTF2I SHANK2 BCAT2 RPL9 KCNAB2 CACNA1B ZNF667 RNF141 RPRM GLIS2 MED13 BASP1 ZNF282 PITPNA SLC6A17 ZNF260 AMMECR1L SRRM4 SYK CASKIN1 BRK1 ATP1A2 AGPS AMPD2 HEXIM1 ABI1 CMKLR1 TMEM74B KCNC1 SYT7 GABARAPL1 PKD1 KNOP1 ORMDL3 PAPOLA ARHGAP36 MTCL2 SNN PCDHGB7 LRP6 SLC35E2B NDST2 SLC31A1 BACE1 BICD2 PAIP2B ANK2 S1PR1 UBE2D3 ATP9B NPTX1 YBX1 MAF F3 TMEM151B LRRTM2 RAB13 RNF220 HNRNPF YY1 WASL MMGT1 ASTN1 SASH1 CTC1 NSF ZBTB7A KIAA0232 KIF3C MLLT6 PCMT1 TMEM87A ID4 HDAC1 ARMC1 PABPN1 PI4KB MELK IFNAR1 CNDP2 CDC5L STK25 ETV5 SPIN1 ITGA6 SS18 SNAP29 SASH3 ARHGAP12 FRY ID2 DST FHIP2B PEX26 LMBR1L CLIP3 WIPF3 ZNF207 FBXW7 SETD5 CAPRIN2 REEP5 STK38L RDH10 HMGA1 SORBS1 KCNJ10 EPHA4 LFNG CALU NTRK2 KIF5B ITGB1 RAB2A RMI1 PIK3IP1 MLEC CHCHD10 PITRM1 KXD1 TEAD2 SYNJ1 CHST7 TNPO2 ZBTB47 KLHDC10 BLOC1S4 AOPEP LDB1 EFCAB14 TUSC3 RCAN2 DLST PIGQ MAT2A HDAC11 MMP15 ITPKB EXOC7 SPRED1 GPBP1L1 ACTR1A MED1 AGAP4 ASPH DKK3 FAM107A TOP2A INSIG1 NFYC C8orf33 UCK1 PDGFRA UBA2 TMEM203 GSK3B ZNF629 P4HB PLEKHO2 NMNAT2 CPNE1 RBBP4 CRNKL1 UBTD1 SEMA6B CPE SNX4 FBXL19 FXYD1 KSR1 SYNPO NUFIP2 CNBP RRP36 PICALM DDIT4 NEK6 MIDN COMMD6 PRKCZ MTFR1L ENC1 GM2A CLTA KPNA6 CNPY3 HM13 ELMOD1 KIF3B RAP1GAP2 PKDCC PARL HDHD2 SLC45A4 ADCY3 CD164 GIT2 NRXN3 VAT1 NUP133 PLGRKT HSPA12A MSR1 MTPN SNX18 SLC1A5 PPP5C INPP5F ATXN3 ADAM11 TBC1D13 STK17B USP10 PSME3 PTGES2 FXR1 FARP1 CHKA CNTFR AP1M1 TSPAN15 NECAB3 LRRC4B VMA21 MPPE1 RFTN2 TTL PRKAR2B MMP2 VPS4B CLCN7 MIEN1 HIP1 DNAJB9 HIPK3 C6orf62 SLC25A12 C11orf87 TMEM248 APEX1 NUCKS1 TGFBI APLP2 GOLGA8A NCAPH2 WSCD2 PCID2 TLN2 BBX HBEGF SCFD2 BRSK1 CLIP2 SNX14 SCN2B DAB2 SGPP1 UNC50 ZFAND1 CD44 VKORC1 PTX3 CPLX2 ZHX3 UNC13A GALNT16 PIP4K2B ZNF23 MAGT1 MGRN1 SLC25A3 NAP1L1 RANBP9 MYEF2 ALKBH4 MLLT1 IGF2R PHLDA1 DLG2 NACC1 ANKRD34A SDC4 NCOA3 HPCAL1 KNDC1 GATAD2A NPTN DAD1 CACNA1I CDV3 YWHAQ STMN1 FNDC5 STAT2 TSLIG1 CARM1 LDLRAD3 KLF6 RIMS2 ZFC3H1 YIF1B NSMF FOXO3 TMEM245 NFASC AKIRIN2 DPH3 AIDA UBXN4 SGSM2 PRTFDC1 SRGAP3 TMEM230 COX6B1 KLHL25 CAMSAP2 POFUT1 TSKU NAGA SCPEP1 PHF6 MAP4K4 BTBD1 PHYHIP NEGR1 DOC2B SLC38A2 RAP1GDS1 NINJ1 VAMP7 MRPS21 CEP170B CORO7 VANGL2 NLK COL1A2 PRR13 DESI1 DERA AQP4 GPD1 FHL2 DYNLRB1 PACS2 ZNF226 APH1A FOXG1 SEZ6L SLC39A14 PLEKHB2 C5orf15 ATXN7L3 TPM1 SOX9 NFIA HES6 DCAF6 CUL3 GPSM1 CALCOCO1 LYN EIF2AK2 PPP1CB CACNG7 TBCA ENSA CPEB1 DNM1L CXCL14 NFYA FBXO41 CTNNBIP1 PPP1R12C IL6ST TNFAIP1 PABPC1 C6orf120 NCDN IMPACT PLEKHA1 XAF1 SUMF2 GBP3 KPNA3 GAS7 ANK3 CCDC167 CYP2U1 LUC7L ARRB1 LPAR5 METTL1 MESP1 HCN2 PYGB CREB3L2 EIF4G2 APPL1 RYR2 ITGAV CCND2 GFPT1 NRARP PIK3AP1 DUSP8 DNLZ ABHD17A GNAQ GUCD1 ENAH DAG1 CABLES1 JAM2 DPY30 VKORC1L1 PON2 HNRNPK IP6K1 RNF20 STXBP1 SRSF6 PARP1 SLCO2B1 FAM3C DCLK1 CUTC PEX5L EIF1 ZNF711 RAB14 QTMAN PITPNM3 GLYR1 PIK3C2A MYO6 BTG2 SP1 TNPO1 CXXC5 AAR2 BAIAP2 EEPD1 HSP90B1 FAM131B PSD2 GRAMD1B NEFH RAB10 EIF3J PEX12 BEST3 GTF3C1 CDK18 PAN2 MYCBP2 ABCF2 SMO WDR82 NCKAP1 ZFAND3 PPIC NUP43 NEDD4L NGFR JPH3 PLEKHF2 FAM110B OXR1 PTBP1 NHP2 SYNGR1 PRKCE ITM2B TESPA1 TSPAN3 MRO ZBTB6 HPCAL4 RPL15 RNF2 GPD2 KIF1A KIAA0040 MAP2K4 ANKIB1 GPT2 TTLL1 ZNF365 WDFY1 BMPR2 TMT1A NETO1 DZIP1 MRPS6 OTUD1 SOX4 ARHGAP31 ADAM22 RIMS3 NID1 HERPUD2 SLC41A1 TOPORS TSC22D4 FAM167A ERGIC2 ACOX1 TRIO CAPRIN1 MYO10 MDN1 DCAF7 TBC1D20 RRM2B YIPF6 CSDC2 HPS1 CXXC4 NARF RCBTB1 CADM2 ARPP19 SH2B3 HSPA9 COPS3 CDKN2AIP EPM2AIP1 CC2D1A RAB40C DPYSL3 TRIM4 FN1 BBOX1 FOXN2 MAP3K11 RAPGEF4 SLC25A29 PLAU LRRFIP2 VWA5B2 ARGLU1 ACP1 JAK1 EIF4EBP2 NOS1AP ARHGAP1 RHBDL3 TANGO2 CHST3 REXO4 GTF2A1 NFE2L1 KCTD11 ARRDC4 SYT6 SMC2 RAB40B TIMMDC1 FAM120C ENPP4 YKT6 CNTN1 SLC6A13 KIFC2 PPP1R15B ATP1B2 FN3KRP NEFM UTP14C PRPSAP1 UBQLN2 CERS1 POLR1D RNF138 ZDHHC11 REEP2 PPCS TOR1B SERTAD3 SNPH FGF1 ZDHHC22 EDC4 RELN SLC25A27 STEAP2 COA3 ROBO1 BTF3 ZNF24 ATXN7L3B ZBTB10 SLC7A11 RAP2B HIGD1A CIAO1 SLC24A3 VAMP4 UBALD1 RIT2 PAFAH1B2 STRADA GYPC FGF2 OTUD6B NOG TRIM25 ST3GAL3 ACTR3B ZFAND5 TMEM178A SNX10 PSD3 NBEA WIPF2 LRRC42 CAB39 ABCG4 PRKX LY6H ABHD4 CDCA7L PPP1R11 EYA1 ACER3 DPYSL2 PLLP CHST1 NAPA CAMKK2 MRPL38 ZDHHC8 CMTM6 MGST3 GABRB2 AFTPH CAPN2 ATP1A1 DDX3X IFIT2 TM9SF4 EIF4EBP1 CNN3 LHFPL4 BTG1 CMC1 NCS1 IDH1 PODXL PITPNM2 PTPRJ GOLGA8B STX6
Column: Table_1.xlsx-Table_S5-name2
Caption: and used as normal control data. Glioma patients’ corresponding clinical data were summarized in **Supplementary Table 1**  Click here for additional data file

Genes (1609): ZNF226 ZNF609 IRF9 ZNF800 BCL6B ZNF107 ZNF334 ZNF888 ZNF750 ZNF382 ZNF724 MYCL HOXC12 ATF7 FOXL1 ZBED5 ZNF732 STAT1 AKNA KLF5 ZNF324 POU1F1 ZNF519 ELF1 HOXB8 ZNF821 RORA TFCP2L1 HELT CBX2 TOPORS POU3F4 ZBTB25 SOX3 AEBP2 ZXDB NFIC PRRX2 CREB3L3 FOXC1 NFATC2 ESRRA ZNF365 HOXA1 ZNF639 MSANTD1 ZFP69B TCFL5 PHOX2A ZNF598 TFAP2C FOXI1 OSR1 ZSCAN32 EBF4 ZNF281 ZNF841 ZNF586 ZNF232 FBXL19 MEF2B ARGFX ZGPAT FOXO4 GRHL2 ZNF589 SRF ZNF277 RELA ZNF516 CDX2 ZNF674 NFKB1 ZNF526 PROX1 ZNF431 GLIS3 ZNF846 DACH1 TGIF2LX SOX10 TCF12 ZNF385A CBLL2 MAFF ZFHX3 ZNF394 RORC FIGLA DNTTIP1 ZNF623 ZNF648 ZXDC USF2 ESR2 CEBPZ ZNF292 TBR1 FOXR2 ZNF831 ZNF662 NFIB ZNF213 HINFP ZNF707 ZNF564 ZNF644 ZNF559 FOXB2 ZBTB26 ZNF616 ZNF850 MYT1 ZBED4 BHLHE23 ZSCAN9 LCOR ATF6 HSFY2 ZBTB35 FOXI3 HOXD1 POU2F1 CASZ1 CEBPD PATZ1 ZKSCAN8 ZNF354B ZNF597 TFAP2E GTF3A MTERF4 ZNF875 ZNF624 HHEX ZNF785 RBSN EN1 ZFP1 ZNF234 ZBTB22 BCL11B ZNF766 ZNF771 TFDP3 ZNF501 TET1 ZNF14 ZNF676 ZNF786 CREB1 SMAD1 ZNF148 ZNF85 TBP ERF ZFP90 MYRFL ZBTB7B CXXC4 HIVEP2 ZNF296 DMRTB1 ASCL5 IRF4 FOXA2 SP140L ZNF695 POU6F1 TWIST2 ZNF133 ETV7 ATOH8 ZNF181 MZF1 ZNF398 GBX2 ZNF543 NFXL1 ZNF677 EGR1 ZNF74 THRA MSANTD4 RREB1 ZNF727 NR6A1 ZNF829 BARHL2 ZNF610 ZNF728 HSFY1 HOXA13 ZNF488 ZNF528 ZNF681 BBX LHX5 KLF3 ZBTB40 RFX1 ZNF257 ZNF852 PRMT3 ZNF500 MAFB ZFX EBF1 ANKZF1 ZNF625 ZNF654 ZNF41 MSGN1 MNX1 HOXA2 ZNF155 ZNF69 GLI4 ZNF512B TCF23 UNCX STAT4 ZNF236 FOSL2 THAP9 ZNF671 TGIF2LY ZNF780B SALL4 HOXC10 SPZ1 E2F7 MYPOP IKZF2 NR1D2 TBX22 HLF FOXL2 HEY2 HOXD9 TP53 ZNF219 ZNF680 NR1I3 ZNF747 ZNF587 BAZ2B ZNF326 FAM170A ZNF813 NHLH1 ZNF672 MEIS3 IRF3 ELF3 ZNF208 ETS1 MBD2 ZNF667 KMT2A ZNF536 ZNF721 ZNF658 OVOL1 FOXD2 DMRTA2 NEUROD2 PCGF6 ZNF652 NR1H4 GMEB1 ZNF397 KLF4 SAFB ZNF117 ZNF749 ETV2 ZBTB44 ZSCAN18 ZNF165 HMG20B ZNF12 ZNF8 ZNF462 NR4A2 SREBF1 CIC LHX9 PRDM10 ZNF668 THAP6 ZNF503 GATA1 ZNF337 SLC2A4RG HES4 SALL2 HMGA2 ZNF709 NR1I2 KLF16 ZNF251 NEUROG2 NR2E3 ZNF395 FOXE1 SOX1 HDX ZNF491 LIN28A ZNF282 ZNF138 ZNF197 EVX1 ZNF415 ZNF530 FOXD3 ZBTB47 ZNF619 ZZZ3 ZNF235 ZBTB32 THAP8 NFKB2 POU2AF1 MSX2 BMAL2 MYBL2 FOXH1 TGIF1 ARX MAZ LHX2 EN2 PRDM15 ZNF439 IRX2 PAX1 VAX1 HOXD12 DLX4 ZSCAN25 ISX SOX8 TET2 SP5 ZNF557 MLX PTF1A DBX1 ELF5 HOXA6 TBXT ZNF22 TBX10 TBX6 E2F8 FOXB1 BARX2 TFAP2B ZNF554 DUXA ZNF774 ZNF700 GFI1B ZNF146 HLX IRX1 ZGLP1 ZNF286A ZNF787 ZNF649 NACC2 ZFAT GTF2I HOXA9 ZNF3 FOXK2 ZNF534 IRF1 ONECUT3 ZNF606 HOXB5 ZBTB49 KLF9 ZNF70 ZNF160 ZNF773 ZNF799 PURA ZNF706 KLF10 FEZF1 TBX5 ZNF502 HOXA3 RLF TFDP2 ZNF280B GLIS2 REST HOXA11 SIM1 SCMH1 PITX1 PAX3 TBX19 SP4 HOXC6 TBX2 ZNF792 ZBTB14 IRF2 VEZF1 SKOR2 NOBOX DMRT2 HOXA4 TFEC PITX2 ZNF354C ELK4 RFX5 BCL11A CAMTA1 ZNF385C ZNF154 ZNF783 NAIF1 SOX4 DMBX1 SP2 PRDM1 ZNF880 PURB MYOD1 PAX8 TCF7 ZNF689 PBX1 ZNF845 TPRX1 FOXF2 SCML4 SAFB2 MLXIP ZNF853 TET3 ZNF367 KLF13 ZNF761 JUNB ZNF35 ZNF675 YBX3 ZNF442 OLIG3 ZBTB1 PDX1 PRDM4 ZNF260 DACH2 HOXB2 ZSCAN29 SMAD4 JAZF1 PURG NFX1 ZNF268 ZKSCAN3 ZBTB38 FOXO1 KDM5B ZNF596 NFE2L1 ZNF404 USF3 THAP7 ZNF551 EVX2 ZNF687 TBX21 INSM2 ZNF705G ZNF451 ZNF548 AHDC1 ZNF790 BHLHA9 ZNF341 ZNF546 MTERF2 HOXA5 FLYWCH1 ZNF444 SCAND3 ZNF789 OVOL3 TCF20 ZNF443 GSX2 ZNF563 ZSCAN4 CXXC5 MAFK SON UBP1 THYN1 HES6 PAX6 HOXB1 POGK ZFP37 ATF5 ZNF17 SNAPC2 IRX5 CSRNP1 ARHGAP35 ZNF679 ATF3 JDP2 NANOG ZNF43 ZNF141 HMBOX1 TBX1 FERD3L FOXC2 ZNF275 ZHX3 GMEB2 RHOXF1 ZNF562 ZNF445 TBX18 DPF1 ZNF613 SOX17 TCF7L2 NR5A2 ZNF513 ZNF580 ZMAT1 CTCFL NRL ZNF572 ZNF485 E2F4 HOXD4 DEAF1 ZNF189 THAP3 ZIC2 FOS MYSM1 HNF1A ZNF23 PRDM5 ZNF396 TCF4 ZNF140 GLYR1 FOXD4 ZNF211 MXI1 ZNF48 DBP SMAD3 KLF11 ZNF770 TAL1 TEAD2 STAT5A ZNF506 ZBTB46 ZSCAN26 ZNF524 HMX2 MYF5 ZNF184 PHOX2B DBX2 NR4A1 ZNF782 EMX1 HMX1 OTX1 HOXC8 ZNF618 GLI1 ZNF143 SPEN FOXP2 IRF7 FLI1 KDM2B PHF1 SETDB1 SETBP1 ZNF469 PHF20 ZNF860 MYOG EGR2 ZNF740 ZNF555 ZNF414 ZBTB2 BRF2 GBX1 AR ZNF507 DLX5 ZNF665 ZNF568 ZNF430 GRHL1 ZNF7 ZFP57 FOXI2 SIX6 FOXN2 HSF2 SP1 HOXC4 POU5F2 ZNF669 TBPL2 CHCHD3 FOXK1 ZNF32 ZNF432 ZNF561 ZNF316 ZNF30 ZNF492 ZNF521 ZNF433 POU3F2 SNAPC4 TWIST1 NRF1 BNC2 ASCL3 FOXN3 ATF4 FOXM1 SETDB2 PGR ZNF114 ZNF417 REL ZNF79 ZNF300 ZNF76 HES7 MYCN ZNF71 THAP4 ATOH1 ZNF121 ZNF547 FOXG1 SOX12 ZBTB20 MEOX2 RXRB TBX20 IRF6 NR3C1 INSM1 ZBTB45 FOXD4L5 HOXD13 KLF15 NEUROD1 HES2 BACH1 ZBTB21 DMRTC2 ZNF182 DLX2 ATF6B SOX30 HNF4G ZNF566 NFYB GLMP MTF1 JRK EOMES FOXN4 ZNF418 CTCF ATMIN LBX2 NR2F1 CCDC17 ELF2 ZIM2 GATA6 CPXCR1 PLAGL1 SP110 CDX4 RXRA FOXD4L6 ZNF560 DPF3 ZBTB8A XBP1 SIM2 ZNF333 ZNF729 ZBTB16 GLI3 ZNF772 TIGD3 JUND LEF1 ZNF615 SOX14 ZNF468 ZNF19 TAL2 ZNF585A GCM1 NPAS1 SALL1 BNC1 ZNF318 JRKL ARNT HOXB9 DNMT1 HOXA7 ZNF169 TCF3 ZNF768 BARHL1 ZNF527 MYC ESRRG MYT1L ZIM3 L3MBTL4 ZFP2 SOX6 ZNF449 RHOXF2B FOXO3 ETV3L ZSCAN12 ZNF429 ZNF195 FOXD1 ZBED11 CXXC1 FOXN1 MEF2D ZNF511 ZNF461 LYL1 FOXJ3 SNAI1 NEUROD6 ZNF575 AIRE ZNF284 RARB DLX1 ZNF408 ZBTB18 ZNF335 ZNF696 EHF NFYA EMX2 HOXB13 POU5F1B ZNF556 TSHZ1 ASH1L PHF21A ZFY RXRG HNF1B CLOCK ZNF775 ZNF92 HOXB3 ZNF264 MYNN ARID2 HAND2 NFIL3 RHOXF2 MLXIPL ZNF317 ZMAT4 SOX7 ZNF280C NR2F6 ZNF385B ATF1 PEG3 ARNT2 DMTF1 SOX2 EGR4 ZNF664 ZXDA AHR ZNF180 ZNF600 CHAMP1 ZNF26 ZSCAN16 PBX2 ZNF233 HOXB6 MESP1 HESX1 SKI ZNF678 ZNF646 FOXP4 CEBPG ISL2 AHCTF1 AKAP8L ZHX2 MAFA WT1 NANOGP8 MIXL1 ZNF611 ZNF142 ZNF254 ZFP42 RUNX3 ZNF33A POU3F1 TEAD3 BCL6 ZNF670 HES3 ZNF541 ZNF621 LHX3 ZNF479 ZSCAN31 PRDM16 CEBPA ZNF57 MNT SNAI3 TEF SHOX2 ZNF322 ZNF608 GTF2IRD1 ZSCAN1 TBPL1 TIGD6 TERF1 ASCL2 IKZF5 ZNF10 ZEB2 ZNF629 STAT3 ZNF66 ADNP ZNF627 ZNF626 GZF1 ZNF804A ZNF737 ZNF714 THAP11 ZNF711 BHLHA15 HAND1 RELB HIVEP1 NPAS3 ZBTB37 SPDEF KLF12 ONECUT1 OLIG1 VSX1 ZNF83 TEAD4 FEZF2 ZNF157 GATA4 HOXB7 SKIL IRX6 CENPB ZNF641 TERB1 ZNF438 ZNF764 ARID5B SOX11 ZNF544 CARF PAX5 TP73 ZNF419 ASCL1 HNF4A EPAS1 ZNF736 ZFP28 ZNF710 IRX4 ZNF704 ZNF705D ZNF584 SCRT2 ZNF276 HBP1 CREBZF SMYD3 ZNF836 CEBPE YY2 NOTO HIC2 NFE2 ZNF285 KCNIP3 SP6 BARX1 ZNF135 ZNF80 SGSM2 ISL1 ZNF91 ZBTB34 ZBTB11 SOX18 ZNF628 ZNF682 OVOL2 MESP2 ZNF98 ZNF215 ZNF33B ZNF391 ZNF837 JUN ZNF490 ZFP92 ZBTB42 TFDP1 NEUROG1 TEAD1 ZNF776 HSFX2 MTF2 FOXD4L4 ZNF784 ANHX ZNF823 ZNF620 ZNF583 ZNF34 ZNF248 ZKSCAN5 NR1H2 ST18 RBPJ NR3C2 ZNF75D HOXC5 DRGX ZNF423 OSR2 SP100 NR1D1 ZNF256 MSC FOXS1 VSX2 SALL3 HSF4 PRDM12 LHX6 ZNF577 NHLH2 ZNF683 ZIC1 IRF5 ZNF891 ZSCAN2 ZUP1 L3MBTL3 E2F1 NPAS4 ZNF222 LCORL MBD1 HSF1 TRERF1 TSC22D1 CSRNP3 GSX1 ZNF100 PKNOX1 HES5 ZNF132 ZNF865 STAT6 ZNF512 TP63 ZBTB5 ZNF124 ZNF2 ZBTB3 ZNF45 FOSL1 TFAP2A TRAFD1 MTERF3 ZNF221 ZNF614 SATB1 MXD3 ZNF287 PAX4 FOXJ2 ZBTB8B CUX1 ZNF718 ZNF136 ZNF592 ZNF843 ZNF879 RFX7 ZFHX2 LMX1B PA2G4 ZNF319 PBX4 TFCP2 HMGN3 ZNF267 NFE2L2 SP7 RORB MXD1 ETV3 ZNF827 LMX1A CSRNP2 SREBF2 ZBTB48 PREB ZNF793 HOXB4 ZNF358 NFIA SMAD5 ZNF594 LEUTX IKZF4 SRCAP PLAGL2 RUNX1 ARID3B GPBP1 BATF3 ZNF273 CPEB1 ZNF134 THRB ZNF473 LBX1 MAF ZNF436 ZNF691 PAX7 ZNF480 ZNF599 EBF3 ZNF384 ZNF470 FOXD4L3 KAT7 CENPT WIZ POU2F3 ZNF75A ATF2 ZNF253 KLF14 KCMF1 TSHZ2 ZNF467 ZNF705A ZNF428 HIC1 GFI1 MECOM RUNX2 ZSCAN5B KMT2B ZNF177 SATB2 ZBTB43 HOXD3 ZNF90 TCF7L1 SIX4 POU3F3 ZNF212 GRHL3 ZNF280D PITX3 MEIS2 HOMEZ ZNF16 VENTX ZFP30 GATAD2B ETS2 ZNF518A ZNF587B CC2D1A E2F2 FOXP1 ZNF570 ZNF660 ZBTB17 TIGD4 NFYC ZNF630 ZNF484 MAFG BSX ZNF217 KLF7 ZNF517 PLAG1 PPARG GTF2IRD2 YBX1 MYF6 ZNF780A SIX3 HIF3A LIN54 CENPA PKNOX2 MXD4 ZNF529 CREB3L2 ZNF730 ZNF878 ZNF174 ETV6 VAX2 GTF2IRD2B POU4F2 ZNF366 ZSCAN30 ZNF112 ZNF778 HOXD11 NFATC4 ZNF835 HEYL E2F3 NR2C2 RFX6 MYB ZNF44 BPTF ZC3H8 ZNF205 EGR3 HMG20A ZNF345 ZNF697 FOXR1 ZFP41 ZNF320 TLX2 ZNF565 BHLHE41 PAX2 MYRF TCF21 ZNF225 ZNF735 GATA5 ZNF844 ZNF808 PROX2 GATA2 LHX8 ZNF407 IRX3 ZNF362 ZNF518B ZSCAN20 ZNF426 DOT1L SIX1 ZNF510 ZNF791 FOXO6 ZFP82 FOSB ASCL4 ZIC4 BMAL1 SIX5 ZNF224 ZIC5 ZEB1 ELK3 ERG PRDM13 ZNF655 PLSCR1 RFX8 ZNF274 ZNF454 NFAT5 ZNF582 OTP GABPA TIGD1 ZNF343 HMGA1 ZHX1 MECP2 ZBTB9 GSC2 ADNP2 VDR GATA3 ZNF420 FOXA1 PRDM6 SP9 CGGBP1 PRDM9 ZNF280A ZNF816 MYBL1 RBAK ZNF486 ZNF726 ZNF765 ZNF688 DRAP1 ZKSCAN1 ZNF483 HIVEP3 KLF6 ZNF99 ELF4 IKZF1 ZNF223 FOXP3 ZBTB7A HES1 SP3 AKAP8 E2F6 REPIN1 ZNF250 RAG1 KLF8 NR0B1 FOXD4L1 SOX13 ZSCAN10 NEUROG3 ZIK1 ZBED6 NCOA2 ZFPM1 SOX9 MGA NR5A1 ALX3 DDIT3 NKRF ZNF227 ZNF214 HMX3 TMF1 ZNF229 TGIF2 ZNF525 SOX15 ZNF713 ZNF354A NANOGNB ZNF571 TFEB THAP5 CDX1 ZBTB7C ZFP3 TBX15 FOXF1 HOXD10 TFAP4 PROP1 POU5F1 BHLHE40 SOHLH2 HOXD8 RAX MAX ZBTB6 SRY ZNF410 ZNF101 ZNF607 ZFPM2 CDC5L ZNF814 CENPX ZNF550 NR2E1 MSX1 ZKSCAN7 PRRX1 ZNF558 ZNF263 ZNF684 TIGD7 L3MBTL1 MBD6 SEBOX FOXE3 ZIC3 AEBP1 GSC TFE3 ZBED2 TLX3 PRR12 GPBP1L1 AHRR BHLHE22 MEF2C ZNF595 ZFP69 ZNF805 ZKSCAN4 USF1 ZNF346 FOXA3 ZSCAN22 ONECUT2 HOXC13 TFAP2D ELK1 ZNF239 MEIS1 OLIG2 ZNF576 ZSCAN23 LHX4 ZNF567 NCOA3 ZNF25 MBD3 HOXC9 HOXA10 ZNF585B ZNF311 THAP12 ZNF24 ZNF496 NR1H3 ZNF383 TCF24 ZNF175 ZNF514 ZNF605 XPA NPAS2 E4F1 MKX RBCK1 OTX2 TERF2 CREBL2 KDM2A ZNF266 ZNF324B TTF1 ZNF830 SPIB RARA PIN1 ZNF692 ZNF883 KLF2 DLX3 TSHZ3 NR2C1 ZNF487 TBX4 BATF ZNF717 HOXC11 PPARD IRF8 TIGD2 ALX1 ZNF200 LTF ZNF416 MBD4 NFE2L3 ZNF701 ZNF804B ZNF385D TRPS1 ZNF77 FIZ1 CENPS ZNF581 PAX9 ZFP14 ZNF653 MEOX1 ZBTB41 ZNF331 ZNF425 ZNF81 ZNF549 DPRX ZNF37A CREB3L4 ZNF763 DMRT1 SMAD9 EBF2 ZNF28 ZNF574 ZNF93 TCF15 DZIP1 GTF2B FOXJ1 POU2F2 ETV1 ESRRB CUX2 SNAI2 ZNF471 GLIS1 ZNF708 KLF1 THAP10 HIF1A PRDM8 SPIC E2F5 ZBTB10 KIN ZSCAN5A POU4F1 THAP1 ZNF474 MBNL2 SP140 ZNF18 ZNF350 POU6F2 ZNF446 ZFP64 TLX1 ZSCAN21 ZNF20 ZNF532 ESR1 MEF2A THAP2 CREB3 ZBED1 CAMTA2 ZNF329 SCRT1 ZBTB12 ZNF716 ALX4 RAX2 MTERF1 IKZF3 RARG ZNF441 ZNF347 ZBTB33 TIGD5 YY1 SOX21 ZNF746 ZNF540 ZNF579 ZNF493 GATAD2A CRX SNAPC5 ZNF703 NFATC3 ZNF202 PPARA FEV REXO4 SPI1 HSFX1 HEY1 ESX1 NCOA1 RFX3 ZNF552 ETV4 LIN28B ZBED3 ARID3C TBX3 SHOX CREB5 SCX GLI2 ZNF440 FOXQ1 ZNF578 MITF ZNF460 ETV5 NR2F2 ZNF84 ZBTB24 ZNF705B PBX3 DUX4 ZBTB4 ARID3A STAT5B CEBPB ZNF699 GCM2 STAT2 DR1 NR4A3 ZNF304 SOHLH1 ZNF497 SIX2 SOX5 ZNF573 ZKSCAN2 RFX2 NFATC1 ZNF207 ARID5A ATOH7 DMRTA1 ZNF569 MSANTD3 PRDM2 NME2 BACH2 BATF2 CREB3L1 ZNF230 ZSCAN5C PRDM14 SKOR1 ZNF283 LHX1 POU4F3 DLX6 ZFP91 YBX2 ZFHX4 BAZ2A ZFP62 NFIX ZBTB39 KLF17 RBPJL RFX4 PCGF2 ZNF777 SP8 DMRT3 HSF5 EEA1 ZNF302 NEUROD4 CREM
Column: Table_1.xlsx-Table_S6-TF
Caption: and used as normal control data. Glioma patients’ corresponding clinical data were summarized in **Supplementary Table 1**  Click here for additional data file

Paper: PMC8516354
